Paper: PMC10801206
Source: Rummagene, which extracts columns of genes from supplementary tables. Genes are given as human symbols even where the study used another organism, and not in the table's order.

Column: main.nxml-Table_1-Gene_symbol
Genes (8): FTCD, G6PD, SLC17A2, SPP1, CPS1, DNASE1L3, CYP2C9, CDCA8

Column: mmc1.docx-1-Gene_symbol
Genes (10): FDX1, CDKN2A, DLAT, LIPT1, PDHB, DLD, LIAS, MTF1, GLS, PDHA1

Column: mmc1.docx-2-Unnamed_0
Genes (106): CENPM, SLC6A12, AFM, SLC13A5, GCGR, FTCD, APOC3, C4BPA, COX7B2, SSX1, UROC1, MELK, CPS1, UGT1A1, SLC2A2, MAGEA1, TMPRSS6, SLCO1B1, SLC25A47, CTAG2, CYP1A2, SLC22A7, E2F1, SLC17A2, C7, AKR1D1, F9, DNASE1L3, LCAT, PON1, AGXT, SLCO1B3, CYP4A22, HJV, AADAC, CLEC3B, MASP2, G6PD, CYP3A4, HAO1, ADH1C, ADH4, CCNA2, TOP2A, MCM2, HPD, CDC20, CYP8B1, OTC, CENPW, CDCA8, APOA5, LECT2, UBE2C, ADH1B, SPP1, AQP9, LGALS4, CFHR4, CYP2C8, COXFA4L3, SLC10A1, G6PC1, CDKN2A, KIF2C, KIFC1, CA9, PTTG1, SPP2, CYP4A11, F12, ASPDH, TPX2, OAT, PLG, ANGPTL3, UGT1A4, DHRS2, CDT1, HPX, HPR, ELFN1, SERPINC1, MYBL2, CYP2C9, KIF4A, TROAP, HSD17B6, IGF2, SLC27A5, BIRC5, PCK1, CCNB1, AOX1, ASF1B, HGFAC, ADH1A, SLC13A3, APOA1, AKR1B10, TAT, SFN, CYP2E1, GNMT, C6, CDO1
